Source: Rummagene, which extracts columns of genes from supplementary tables. Genes are given as human symbols even where the study used another organism, and not in the table's order.

Genes (19): MAPK7 MAPK1 PCSK1 MAPK12 MAPK3 ACAD9 KLK3 KLK2 MAPK8 CDKN2A MAPK13 MSMP MAPK6 AR NPEPPS ACVR1B MAPK14 CBX8 MAPK10
Column: fgene-10-00070.nxml--Gene
Caption: the first paper about genetics research on prostate cancer appeared in 1953 (see also **Table 3**)  The table provides information about the year the first publication about a gene has been found and what country/countries contributed to this publication (see Figure 7)KLK3KLK2ACAD9ARMAPK1MAPK10MAPK12MAPK13MAPK14MAPK3MAPK6MAPK7NPEPPSMAPK8CDKN2AMSMPACTRIBCBX8PCSK1

Paper: PMC6383410
